Paper: PMC10121712 (part 31 of 38)
Source: Rummagene, which extracts columns of genes from supplementary tables. Genes are given as human symbols even where the study used another organism, and not in the table's order.

Column: 41467_2023_37437_MOESM16_ESM.xlsx-b_ADADvssAD_geneOverlaps-Astro_IN_Oligo_OPC
Caption: patterns of shared dysregulated genes across cell types (Supplementary Fig. 5 and Supplementary Datasets **13**)  Supplementary Dataset 13
Genes (135): ABCA8 ACCS ACOT2 ACP2 ACTR5 ADGRE3 AHSA1 AJM1 AK8 ALG6 AMY2B ANKRD13C ANLN ARL13B ASMTL ATAD3C ATAD5 BAG2 BBOF1 BPHL C9orf153 CALM1 CCDC117 CCDC191 CCDC24 CLTCL1 CLYBL CNTN2 COPG2 COQ4 COQ8B CPOX CRYZ DAP DMAC2L DNAI7 DOP1B DPP6 DRC9 DYNC2LI1 DYNLL1 DYNLL2 EFHB FA2H FAAP100 FANCA FBXO16 FKRP FLNC FLYWCH1 FUT2 GK5 GNPTAB GPLD1 GSTCD HSPB8 ICA1L IL3RA KALRN KATNBL1 KCNAB3 KHDC1 KLHL27 KLHL4 L2HGDH LIMA1 LIN52 LRRC28 LRRC37A3 LUC7L2 LUZP1 MACROH2A2 MAP2 MAP3K12 MAPK8IP2 MEAK7 MFSD8 MORN4 MYRF NEURL2 NICOL1 NIPSNAP1 NLGN3 NOXA1 NRG4 ODAD3 PEX7 PHF7 PIGB PIGZ POMZP3 PRIMPOL PSMD5 RAB39A RBFOX2 RBM43 RPL36 SDHAF4 SEMA4G SFXN4 SHLD2 SIRT5 SLC15A4 SLC25A14 SPATA22 SPATA7 SPDYE16 SPPL2B SULT1A1 SUMF1 TENT4B TIRAP TMEM132B TMEM223 TMEM273 TMEM79 TRMT61B TRPC1 UBE2Z UTP23 WARS2 WBP2NL WDR31 YEATS2 YJEFN3 ZFP37 ZIM2 ZNF214 ZNF248 ZNF365 ZNF641 ZNF658 ZNF714 ZNF823 ZSCAN5A

Column: 41467_2023_37437_MOESM16_ESM.xlsx-b_ADADvssAD_geneOverlaps-Astro_EN_Oligo_OPC
Caption: patterns of shared dysregulated genes across cell types (Supplementary Fig. 5 and Supplementary Datasets **13**)  Supplementary Dataset 13
Genes (8): HRH3 NAGPA PDE1C REPS1 RHOT2 TSSK3 TTC12 ZNF491

Column: 41467_2023_37437_MOESM16_ESM.xlsx-b_ADADvssAD_geneOverlaps-Astro_EN_IN_OPC
Caption: patterns of shared dysregulated genes across cell types (Supplementary Fig. 5 and Supplementary Datasets **13**)  Supplementary Dataset 13
Genes (13): CMC2 DDN FRMD5 HSD17B14 KIF26B METTL24 MRNIP NEBL NES NPIPB11 NT5M ZNF254 ZNF496

Column: 41467_2023_37437_MOESM16_ESM.xlsx-b_ADADvssAD_geneOverlaps-Astro_EN_IN_Oligo
Caption: patterns of shared dysregulated genes across cell types (Supplementary Fig. 5 and Supplementary Datasets **13**)  Supplementary Dataset 13
Genes (11): C5orf34 CYFIP1 EIF3G GEN1 JARID2 KYAT3 LGALS9 MAMDC4 RFX8 SCIMP ZNF497

Column: 41467_2023_37437_MOESM16_ESM.xlsx-b_ADADvssAD_geneOverlaps-Astro_Mic_IN_OPC
Caption: patterns of shared dysregulated genes across cell types (Supplementary Fig. 5 and Supplementary Datasets **13**)  Supplementary Dataset 13
Genes (24): AKR1A1 ATF6B GOLGA8A GTF2IRD2 GUSB HEATR5B ITM2C MIF4GD MKNK1 MT-ND5 NEFM NLN ODF2 PIGU PPP3CC PRMT7 SMAD1 SPACDR TMEM62 TOP3A TRNT1 UBE2E2 ZBTB48 ZNF706

Column: 41467_2023_37437_MOESM16_ESM.xlsx-b_ADADvssAD_geneOverlaps-Astro_Mic_IN_Oligo
Caption: patterns of shared dysregulated genes across cell types (Supplementary Fig. 5 and Supplementary Datasets **13**)  Supplementary Dataset 13
Genes (37): CCNB1IP1 CCT3 CCT5 CHRM5 CRYL1 DEDD2 ENO4 ENTPD5 EYS FTL HSPA6 KATNB1 KDM3B KLHDC1 KLHL25 LINGO1 MARCHF2 MT-ATP6 MT-CO2 MT-CYB NCKAP5L NHLRC3 NSRP1 NUDC PARPBP PCBP1 PFN1 PRKD1 SEPTIN10 SESN3 SLC7A11 TAF1 TCEAL9 TRIM26 TSHZ1 ZNF136 ZRANB3

Column: 41467_2023_37437_MOESM16_ESM.xlsx-b_ADADvssAD_geneOverlaps-IN_Oligo_OPC
Caption: patterns of shared dysregulated genes across cell types (Supplementary Fig. 5 and Supplementary Datasets **13**)  Supplementary Dataset 13
Genes (99): AGBL4 AHI1 AHNAK AKAP6 AMER2 ATG16L2 AUTS2 BABAM2 BMPR2 BNC2 BRAF C2orf69 CAST CCP110 CDKN1B CEP170 CRB2 CXXC4 DCUN1D1 DEF8 DICER1 DNAH12 DNAJC6 DOHH DRC4 EEFSEC EHBP1L1 EIF5 ELAVL3 EXOC7 FAR2 FNBP1 FRMD4A FUBP1 GLT1D1 GYS2 H2BC21 H4C8 HLCS HNRNPA3 HYAL1 INO80D IQCK ITSN2 IVNS1ABP KLHDC10 KLHL21 L3MBTL4 LLPH LMOD1 LRTM3 MAP1A MAP2K4 MBNL1 MID1IP1 MND1 MTHFD2L NDRG1 NFS1 NIM1K NMNAT2 NPHP4 NTN4 NVL OSBPL10 OXCT1 OXR1 PALM2AKAP2 PCED1A PCGF1 PDSS1 PGAP2 PPP1R14C PRKN PTPN9 QRICH1 RABGAP1L RFTN2 RIF1 RNF220 RNF6 RPLP2 RPS11 RPS15 SAP25 SHANK2 SLC2A6 SLC38A2 SYT16 TANGO6 THY1 TMEM81 TPR UNC79 WNK1 ZC3H12B ZNF281 ZNF518B ZNF721

Column: 41467_2023_37437_MOESM16_ESM.xlsx-b_ADADvssAD_geneOverlaps-EN_Oligo_OPC
Caption: patterns of shared dysregulated genes across cell types (Supplementary Fig. 5 and Supplementary Datasets **13**)  Supplementary Dataset 13
Genes (5): GREB1L HS6ST3 PPARGC1A PTCH2 TRPV4

Column: 41467_2023_37437_MOESM16_ESM.xlsx-b_ADADvssAD_geneOverlaps-EN_IN_OPC
Caption: patterns of shared dysregulated genes across cell types (Supplementary Fig. 5 and Supplementary Datasets **13**)  Supplementary Dataset 13
Genes (16): CALN1 CCDC57 FAM234A FOXP2 GRM3 LRRFIP1 MAN2C1 NPIPB13 PAM SFI1 SLC25A17 SMYD3 SRSF12 TMTC2 TRIM9 VPS45

Column: 41467_2023_37437_MOESM16_ESM.xlsx-b_ADADvssAD_geneOverlaps-EN_IN_Oligo
Caption: patterns of shared dysregulated genes across cell types (Supplementary Fig. 5 and Supplementary Datasets **13**)  Supplementary Dataset 13
Genes (12): BORCS5 CDH9 CDKN2AIP HPCAL4 MED16 MEIS2 PURB RABL2A RPS18 SOX2 TLE1 TMEM44

Column: 41467_2023_37437_MOESM16_ESM.xlsx-b_ADADvssAD_geneOverlaps-Mic_Oligo_OPC
Caption: patterns of shared dysregulated genes across cell types (Supplementary Fig. 5 and Supplementary Datasets **13**)  Supplementary Dataset 13
Genes (52): ADGRE2 AIMP2 AKAP7 ATRX CCDC88A CFAP100 CFLAR CHST11 CPED1 DDX17 DDX3Y DENND2A DNAJC30 DNASE1L2 EPS15 FHDC1 GAD1 GALNT6 GNE GPRASP3 GRIK1 HPN KCNC1 KDM5A KLRD1 MAP2K1 MROH6 MRPS21 MVB12B MYO1E MYOM1 NME9 PCF11 PNISR PSMB9 RELL1 RPS6KA1 SCG5 SLC25A45 SLC25A53 SNX31 SPINT2 TFEB TIMM17A TPP1 VKORC1L1 VPS13C WDR6 WWOX YTHDC1 ZC3H11B ZNF627

Column: 41467_2023_37437_MOESM16_ESM.xlsx-b_ADADvssAD_geneOverlaps-Mic_IN_OPC
Caption: patterns of shared dysregulated genes across cell types (Supplementary Fig. 5 and Supplementary Datasets **13**)  Supplementary Dataset 13
Genes (17): ARMH3 BACH1 DHDDS HRH4 MCF2L2 PCNX2 PEX14 PIK3CD PISD RTN4RL1 SEMA4D SLCO2B1 TMEM163 TRANK1 TVP23A XYLB ZNF638

Column: 41467_2023_37437_MOESM16_ESM.xlsx-b_ADADvssAD_geneOverlaps-Mic_IN_Oligo
Caption: patterns of shared dysregulated genes across cell types (Supplementary Fig. 5 and Supplementary Datasets **13**)  Supplementary Dataset 13
Genes (57): ADCK1 AEBP1 ANKRD13A CACFD1 CCDC59 CCDC85B CCT8 CDKN2C CENATAC CNOT6L DLEU7 DPF1 DTNB EIF4G2 EXD3 EXT1 FBXL18 FOXN3 GAB2 GATM GFAP HMOX1 HSPA8 IER5 JOSD2 LDLRAD4 METTL21A METTL26 MLF2 MOCS2 MROH8 NKRF NUDT9 PAFAH1B1 PCBD1 PCSK1 PKD2 PNRC1 PPP1R9B PRNP PSMD10 PTMS RAB3GAP1 RPL13 SARAF SCAF11 SLC4A8 SSH2 TANK TCP1 TEX14 TFCP2 UBC UNC80 USPL1 VMP1 WAC

Column: 41467_2023_37437_MOESM16_ESM.xlsx-b_ADADvssAD_geneOverlaps-Astro_Oligo_OPC
Caption: patterns of shared dysregulated genes across cell types (Supplementary Fig. 5 and Supplementary Datasets **13**)  Supplementary Dataset 13
Genes (257): ABCC5 ABHD6 ACACB ACAT2 ACKR4 ADAMTS16 ADAMTS7 ADAT2 AGAP1 AGL AK3 ALOX12 AMZ1 ANK3 ANKRD18A ANKRD36 ANP32E ANXA7 AOC2 AP4M1 AP4S1 APOBEC2 ARHGEF38 ARNT ARSD ASPN ASTN2 B9D1 BBS4 BBX BCL2L2 BCLAF1 BID C12orf56 C1QTNF7 C1orf56 CASS4 CBY3 CCDC196 CCT6B CCZ1 CDK7 CDKL1 CEP57 CEP76 CFAP161 CFAP263 CFAP36 CFAP69 CFTR CHD5 CHKB CLDN15 CLDN20 CNIH3 COL24A1 COL4A3 COL5A2 COX19 CREBZF CRYAB CTDSPL2 CXCL17 CYP2E1 CYP3A43 DALRD3 DCAF15 DDHD1 DDX60 DECR1 DENND1B DHX33 DNAH2 DPCD DSCC1 DTD1 EEF1D EFS EIF4ENIF1 EML4 ENTPD3 EPM2A EPX ERI2 ESYT2 ETV4 F8 FADS2 FAM20A FBXL12 FBXO6 FGFR2 FRMD4B GATAD1 GDAP1L1 GHRL GIPC1 GSAP HEATR4 HECTD1 HIP1R HMCES HTATIP2 IFNGR2 IFT22 IFT25 IFT81 IL1RAPL1 IL7 INSYN2A IQUB JDP2 KIFC2 KLHL28 KLHL7 KLK14 LCA5L LEKR1 LGI4 LMLN LRRC19 LRRC49 LRRC75B MAIP1 MASP2 MBP MCCC2 MMAB MPDZ MPHOSPH9 MPPE1 MT3 MTF2 MVK MYH10 MYO7A NAA40 NDEL1 NEK5 NEK8 NEMP2 NOP56 NPDC1 NRN1 NUDT13 NUF2 NUP43 OBSL1 OIP5 P2RY14 PALM2AKAP2 PAN3 PAPPA PCDHB9 PDC PDIA2 PDK1 PDZD9 PGAP3 PHKG1 PHLPP2 PIGH PIK3IP1 PINLYP PLD1 PLEKHA7 PLN PLOD3 PLPP3 PNPLA3 POLM PPP1R2 PPP2CB PRKAA1 PRMT3 PTGES2 PYM1 PZP QPRT QRICH2 RAPGEFL1 RAPH1 RFLNA RIC1 RNF212B RNPEP RPS6KL1 RTCA SAP130 SCPEP1 SEC14L2 SEMA4B SERPINE3 SGSH SIRT2 SLC12A1 SLC24A5 SLC25A15 SLC31A1 SLC3A1 SLC46A3 SLC9A9 SLC9B1 SLF1 SMURF2 SNX19 SNX21 SPINK13 SRCIN1 SREBF2 ST3GAL5 ST6GALNAC3 STAG3 STX19 SUCLG2 SYNPO SYT2 TCAP TCP11L1 TLCD3A TMC2 TMEM18 TMEM220 TMEM53 TPMT TSBP1 TSPAN7 TTLL3 TTN UBIAD1 UPF3B USP50 USP54 VSIG10 WDHD1 WDR64 XYLT2 ZBTB8A ZC2HC1A ZC2HC1C ZEB2 ZNF135 ZNF157 ZNF233 ZNF43 ZNF438 ZNF44 ZNF529 ZNF536 ZNF749 ZNF789 ZNF814 ZNF85 ZNF850 ZNF883 ZNRF2 ZSCAN1

Column: 41467_2023_37437_MOESM16_ESM.xlsx-b_ADADvssAD_geneOverlaps-Astro_IN_OPC
Caption: patterns of shared dysregulated genes across cell types (Supplementary Fig. 5 and Supplementary Datasets **13**)  Supplementary Dataset 13
Genes (98): ABCA12 ADAP1 ADK ALG8 ARFGEF2 ARRDC1 ASL ATP2B2 BIN1 BTN3A1 CAMK2N1 CAMKV CD22 CHRD CHRNA6 COA1 CYB5D2 DENND4C DNM3 DPY19L3 DYNC2I1 EMILIN2 EPB41L5 EVC2 FLYWCH2 FUT9 GABRG1 GALNT11 GJC2 GPI GREB1 HERC6 HFM1 INHA INTS6L KIF9 KIRREL3 KLHL23 LDLRAP1 LRTM1 MAP1LC3B2 MBTPS2 MCEE MRI1 MRPL2 MTMR1 NCAM2 NIPSNAP2 NIT2 OGFR OSBPL1A P3H1 PCTP PIPOX PKP4 PRSS51 PSMG4 PTP4A3 PXK PYCR3 QTRT1 RBM3 RDH11 REV3L RIMS3 RMP64 RNF121 RPRD2 SFTPD SH3TC2 SIAE SLC17A5 SLC24A3 SLC29A4 SLC49A4 SLC66A3 SNX4 SOS2 ST18 SUN1 TAF15 TBC1D25 TMEM185A TRMT9B TSR1 TTC21A TXNRD3 UBAC2 VWCE ZC3HC1 ZDHHC14 ZFP64 ZNF14 ZNF18 ZNF562 ZNF75A ZNF79 ZZEF1

Column: 41467_2023_37437_MOESM16_ESM.xlsx-b_ADADvssAD_geneOverlaps-Astro_IN_Oligo
Caption: patterns of shared dysregulated genes across cell types (Supplementary Fig. 5 and Supplementary Datasets **13**)  Supplementary Dataset 13
Genes (98): AGBL3 AMZ2 ANKMY1 ATP5F1E ATXN3 BATF3 BICD1 CABCOCO1 CEBPG CEP164 CFAP221 CHRNA5 CIP2A CLEC2L COL10A1 EFCAB11 EFCAB6 ENOSF1 FAM149B1 FAM76A FAM81A FBLL1 FDPS FGF22 GALNT12 GEMIN8 GPR137 GSTA4 HCRT HDAC10 HERC1 IDUA JMJD1C LAMTOR4 LRP6 LRRC17 LRRC39 LURAP1 MAPKAPK5 MBD3 MBOAT7 MMS19 MORN1 NAALADL2 NAV1 NDUFA3 NPIPB3 NR2C1 P2RX4 PARN PDE6B PGAM5 PHIP PNPLA1 POLR2L POU2F1 PPP2R3A PRKCI PRSS23 RASD2 RCOR3 RFT1 RGMB RHOU RIPOR3 RPL32 RPL34 RPL35 RPS20 RPS5 RPS8 RTN1 RUVBL2 SALL3 SANBR SELENOW SETDB1 SLC4A9 SLC7A5 SLC9A8 SMIM14 SRD5A3 STRADB TCTA TMTC4 TNFSF13B TPK1 TRAF2 TTC23L UBA52 UBL5 YJU2B ZFYVE16 ZMYND10 ZMYND19 ZNF358 ZNF396 ZNF839

Column: 41467_2023_37437_MOESM16_ESM.xlsx-b_ADADvssAD_geneOverlaps-Astro_EN_OPC
Caption: patterns of shared dysregulated genes across cell types (Supplementary Fig. 5 and Supplementary Datasets **13**)  Supplementary Dataset 13
Genes (14): AGAP4 ASIC4 CRLS1 EPHX2 GABRR1 HHAT NBPF11 NBPF12 NLRX1 PRLR RCOR1 TSTD3P ZNF440 ZNF563

Column: 41467_2023_37437_MOESM16_ESM.xlsx-b_ADADvssAD_geneOverlaps-Astro_EN_IN
Caption: patterns of shared dysregulated genes across cell types (Supplementary Fig. 5 and Supplementary Datasets **13**)  Supplementary Dataset 13
Genes (8): C2orf92 COL28A1 GTF2H2 KYAT1 RPS6KB1 TATDN3 ZNF16 ZNF19

Column: 41467_2023_37437_MOESM16_ESM.xlsx-b_ADADvssAD_geneOverlaps-Astro_Mic_OPC
Caption: patterns of shared dysregulated genes across cell types (Supplementary Fig. 5 and Supplementary Datasets **13**)  Supplementary Dataset 13
Genes (73): ADA2 ALKBH2 ANGEL1 APEX1 ARL16 ATP1A1 AXL C3orf70 CAPN1 CAPZA1 COQ10A CYSTM1 DCPS DRG1 EBP EMC7 ERG28 FAM184B FBXO4 GAGE10 GPANK1 GPR82 HDHD5 IAH1 INTS10 INTS12 KPNA3 LHFPL3 LTBR MARCHF9 MBNL2 MLX MOGS MPG MTMR4 NDUFA5 NPEPL1 NT5C3A NUP42 ORMDL1 OSBPL3 PACSIN2 PDZRN3 PHACTR2 PIGX PINK1 POFUT2 POLR3F POP1 PP2D1 PPP3CB PRKCSH PROS1 PSPN RARRES1 REDIC1 RIC3 SETDB2 SLC30A5 SLC39A7 SLC50A1 SLC9A6 SPART SPRTN SRGAP1 STK32C TAC4 TOB2 TOX4 TUBGCP2 WDR12 ZKSCAN4 ZSCAN21

Column: 41467_2023_37437_MOESM16_ESM.xlsx-b_ADADvssAD_geneOverlaps-Astro_Mic_Oligo
Caption: patterns of shared dysregulated genes across cell types (Supplementary Fig. 5 and Supplementary Datasets **13**)  Supplementary Dataset 13
Genes (50): ABHD14B ACSM3 AFG3L2 ANKUB1 B3GALT4 C11orf65 COL19A1 CYP27A1 DDB2 DNAH17 DNAJC27 EIF3B FAM217A FSD2 HFE IFT122 IL18 INO80 ITCH LGALS1 MAK16 MAML3 MRPS6 MUSK MYH11 NFAT5 NRP1 NSD1 NTAQ1 OSTF1 PARP2 PHYKPL PIGC PTPRE PTS RASL10A SCUBE3 SEMA4C SERPIND1 SH3BGRL3 SKA2 SORBS1 STPG4 TMEM87A VARS2 VAT1 WDR20 ZNF146 ZNF430 ZNF565

Column: 41467_2023_37437_MOESM16_ESM.xlsx-b_ADADvssAD_geneOverlaps-Astro_Mic_IN
Caption: patterns of shared dysregulated genes across cell types (Supplementary Fig. 5 and Supplementary Datasets **13**)  Supplementary Dataset 13
Genes (23): APP CHST1 CNOT10 DHX32 DNASE1L1 GNAS GTF3C2 HMGXB4 MRRF MYEF2 NCOA2 NDUFB7 PBRM1 PSAT1 RAD54L2 RNF149 SH2D3C SLBP SNX8 TCTN3 TRIM22 TXNDC11 UEVLD

Column: 41467_2023_37437_MOESM16_ESM.xlsx-b_ADADvssAD_geneOverlaps-Oligo_OPC
Caption: patterns of shared dysregulated genes across cell types (Supplementary Fig. 5 and Supplementary Datasets **13**)  Supplementary Dataset 13
Genes (242): AAGAB ABCA9 ABHD2 ACMSD ACSBG2 ACSL3 ADAM10 ADCY3 ADGRF3 ADISSP ADPRHL1 AFMID AK9 ALDH1L1 ANKRD17 ANKRD29 ANO4 ANP32A APBB2 ARFGEF3 ARHGAP23 ARHGEF40 ARNT2 ATM ATP11A ATP8A1 B3GAT1 BASP1 BET1 BRD10 BRINP2 C10orf90 C1orf105 C4BPA CACNA2D3 CADPS2 CALCB CCDC13 CCDC134 CCDC88B CD163L1 CD200 CDH1 CDK5RAP1 CDO1 CECR2 CEL CENPB CEP97 CFAP251 CFAP299 CFAP53 CHST7 CNKSR1 CORIN CREBRF CUX2 CXADR CXXC1 CYRIA DPF3 DYSF EFHD1 ENTREP2 EPB41L2 EPCIP EPN2 ETS1 EVI2B EWSR1 FAM174A FAM178B FAP FMNL3 FN1 FNDC7 FRYL FSTL4 GAS7 GBF1 GDPD3 GLDN GMPPA GNG7 GPCPD1 GPR37L1 GXYLT2 HECW1 HR HS3ST5 HS6ST2 HSD17B12 HSPB9 HYCC1 IFFO2 ITPRID1 ITPRID2 KCNN3 KCNQ1 KIZ KRABD3 LARP7 LCOR LGR4 LIMK1 LMTK1 LNX1 LPAR1 LPL LRRC69 LRRC75A LVRN MAP3K7 MAP3K9 MARCHF10 MED8 MEGF10 METTL2A METTL2B MLKL MMP17 MPHOSPH8 MRTFB MSH2 MYLK4 MYO16 MYO1D NBN NCAM1 NEDD9 NET1 NHS NINJ2 NKAPL NLRP1 NRXN3 NSG1 NUPR1 OGN P2RX6 P2RX7 PCED1B PCGF5 PCMTD2 PCP4 PDE4B PDK3 PHF20L1 PHLDB3 PKD1 PLAAT3 PLLP PNPLA8 POLR1C POU6F2 PPIL6 PPP2R2B PRKCB PRMT2 PRR7 PRSS48 PTAR1 PTPRQ PTPRT PUM2 PYGL R3HDM1 RAP1GAP RASAL1 RASGRF1 RASGRP3 RCAN3 RCBTB1 RCN3 RECQL4 REP15 RETREG1 RHBDL1 RNF169 RRAD RTN4 RUFY3 SAMSN1 SELENON SEPTIN8 SERPINI1 SFMBT2 SGCZ SH3YL1 SHKBP1 SLC14A2 SLC16A14 SLC1A1 SLC25A16 SLC45A2 SLC5A11 SLC71A2 SLC9B2 SLCO3A1 SLIT2 SMCR8 SMG9 SMIM10L2B SNX22 SORCS3 SORL1 SORT1 SPNS2 SPTB SS18L2 SULF2 SVIP TAF6L TARS1 TCP11L2 TENM4 TJP1 TLE4 TMCC2 TMEM121 TMEM132D TMEM140 TMEM165 TMEM235 TMPRSS11F TPP2 TPRN TTC39B TTC7B TUBB6 TUSC3 WDR54 WWP2 WWTR1 ZBTB1 ZBTB44 ZGLP1 ZNF155 ZNF24 ZNF397 ZNF554 ZNF793

Column: 41467_2023_37437_MOESM16_ESM.xlsx-b_ADADvssAD_geneOverlaps-IN_OPC
Caption: patterns of shared dysregulated genes across cell types (Supplementary Fig. 5 and Supplementary Datasets **13**)  Supplementary Dataset 13
Genes (153): ABCA10 ABCA3 ABCA5 ACAD9 ACSBG1 ANKFN1 ANKS3 APIP ARK2C ARSL ATRN BCR BEND4 BRAT1 C21orf91 CACNA1C CAMTA1 CD81 CD96 CDC14A CDH3 CDH4 CDR2 CHST12 CKMT1B CLEC16A CMTM8 COG7 COL21A1 DAAM2 DCAKD DENND2B DIMT1 DIPK2B DNAJC9 DPYSL2 EBF4 EEF2K ENOX1 ENTREP3 FAM184A FAM47E FANCL FBXO31 GAPDH GAREM1 GGT7 GNA12 GRIN2C GRK4 H2AC6 HEG1 HIVEP2 IGLON5 IGSF3 IL10RA IL27RA KCNH3 KCNJ3 KCTD12 KDM2B KIAA0930 KIAA1217 KLHL6 KSR2 LAMC1 LINC02210-CRHR1 LRFN3 LRP8 LRRC37A2 LUC7L LY6H MAP3K13 MAP4K5 MAST3 MDH2 METRNL METTL22 MFSD11 MLC1 MLXIPL MRPL33 MRTO4 MSH4 NDN NDRG2 NDST4 NETO2 NID1 NME5 NOA1 NOL10 NOTCH2 OPCML P3H3 P3H4 PACRG PBLD PCSK1N PDP1 PECR PI16 PINX1 PLXND1 POU6F1 PPIL2 PPP1R12B PRDM5 PRPF40B PRXL2B PTPRG PTPRN2 PXDNL QKI QPCTL RANBP10 RAPGEF2 RASGRF2 RIPOR2 RMDN2 RSAD2 RYBP SBF2 SCIN SELPLG SERGEF SHISA4 SLC37A3 SLC44A2 SMN2 SNAP25 SPDYA SPIDR SUN2 SYT3 TBL2 TEAD1 TECPR1 TMC6 TMEM123 TMEM47 TNIK TUBB4A TYSND1 UBE3C VPS26C WIPF1 XKR4 XPO6 XYLT1 ZFP2 ZNF329 ZNF74

Column: 41467_2023_37437_MOESM16_ESM.xlsx-b_ADADvssAD_geneOverlaps-IN_Oligo
Caption: patterns of shared dysregulated genes across cell types (Supplementary Fig. 5 and Supplementary Datasets **13**)  Supplementary Dataset 13
Genes (258): AASDHPPT ABHD13 ACTR3C ADAMTS14 AEBP2 AHCTF1 AKAP11 ALG2 ALKBH7 AOPEP APC ARF6 ARHGAP21 ARID5A ARPP19 ATP5F1D AUP1 BAD BCL7A BEND6 BRD2 BUD31 C10orf143 C11orf68 C12orf57 C5orf24 CACNB2 CALM3 CBFA2T2 CBX5 CCDC121 CCPG1 CCT6A CDK2AP2 CES4A CFL1 CGGBP1 CHCHD1 CIB1 CLASP2 CLIC4 CLU CLVS1 CNPY1 COPRS CPEB4 CREB3 CRIP2 CSF1 CUZD1 CYREN DBP DCXR DDIT4 DNAAF9 DNAH1 DNTTIP2 DUSP3 EEF2 EIF1 EIF4G3 EIF5A ELK1 ELOB EPN1 EVA1C EXOC8 FAIM2 FAM153A FAM174C FAM8A1 FARP2 FEM1B FKBP2 FKBP8 FXR2 GAL3ST1 GET3 GNAZ GPATCH8 GPHN GPRIN1 GRIN2A GRINA GRK2 GSK3A GTF2I H2AX H2AZ2 HIPK1 HMG20B HNRNPH3 HPRT1 IDS IGIP INAFM1 IRS2 ITFG1 JAZF1 JTB KAZN KBTBD6 KCTD6 KIAA1328 KIAA1755 KIF5B KLF8 KLHL9 KPNA5 LAGE3 LAMA5 LIN7C LONRF1 LRCH3 LRRC4B LRRK1 LYPLA2 MAF1 MAT2A MCL1 MEPCE MESP1 MICALL1 MIPOL1 MOB4 MORF4L1 MORF4L2 MRFAP1L1 MRPS34 MTA2 MTCH1 MTHFD2 NF1 NFATC2 NFU1 NHP2 NHSL1 NOLC1 NRG1 NRIP1 NT5DC2 NUDT16L1 NUDT17 OGT PAK1 PDK4 PDZD4 PEG10 PGAP1 PGK1 PIGT PITPNM1 PLD5 PLEKHF2 PLPP1 PLXNC1 POLR2I POLR2J PPM1H PPP4C PRDX6 PRMT8 PRRT1 PSAP PSMB4 PSMC5 PSME2 PTP4A1 PYGO2 QTGAL RAB11FIP2 RAB1B RAB3A RANBP2 RELA RELB RETREG2 RHBDD2 RNF167 RNF187 RPL11 RPL18 RPL18A RPL27A RPL3 RPL37A RPL7A RPL8 RPS12 RPS13 RPS16 RPS17 RPS2 RPS23 RPS27 RPS27A RTL6 SARM1 SCNN1D SEC61G SEPTIN3 SFPQ SHMT2 SLC13A3 SLC22A17 SLC6A8 SLX4 SMG6 SNCA SNRNP48 SNRPD2 SNRPN SOWAHA STAT4 SUMO3 SUPT4H1 SVOP TAOK1 TBPL1 TECPR2 TENM3 TGFB2 THAP11 TMA7 TMC7 TOLLIP TOMM34 TPRG1L TUBA1B UBALD2 UBE2E3 UBQLN2 UBXN6 UCHL1 UQCR10 UQCR11 VAPA VEZF1 VPS35L WDR74 WDR82 WWC2 YOD1 YPEL3 YWHAB ZBED11 ZBTB33 ZFAND5 ZNF275 ZNF346 ZNF483 ZNF608 ZNF701 ZNF90 ZNHIT1 ZSCAN31 ZWILCH ZXDB

Column: 41467_2023_37437_MOESM16_ESM.xlsx-b_ADADvssAD_geneOverlaps-EN_OPC
Caption: patterns of shared dysregulated genes across cell types (Supplementary Fig. 5 and Supplementary Datasets **13**)  Supplementary Dataset 13
Genes (23): ABCG2 AFAP1 BMPR1B CCDC88C COMMD1 DPH1 EML6 FSTL5 GRHL1 KCTD1 LRRC63 MPPED2 NTRK3 PDZD2 PRKCA PXYLP1 RHOC SEMA3C TANC2 TANGO2 TENM1 TMEM178B ZFPM2

Column: 41467_2023_37437_MOESM16_ESM.xlsx-b_ADADvssAD_geneOverlaps-EN_Oligo
Caption: patterns of shared dysregulated genes across cell types (Supplementary Fig. 5 and Supplementary Datasets **13**)  Supplementary Dataset 13
Genes (12): CDH13 CRACDL DGKB KCNAB1 LAMB1 MEX3A NLK RNF152 RPRD1B SCD5 STXBP6 VCL

Column: 41467_2023_37437_MOESM16_ESM.xlsx-b_ADADvssAD_geneOverlaps-EN_IN
Caption: patterns of shared dysregulated genes across cell types (Supplementary Fig. 5 and Supplementary Datasets **13**)  Supplementary Dataset 13
Genes (18): CHFR CLBA1 DACH1 DOCK9 HACD1 KMO MIIP MPP7 NTSR2 NUDT4 PDPR PLIN3 PRR22 RPRM SNTB2 SYT12 TMCC1 VWA5B2

Column: 41467_2023_37437_MOESM16_ESM.xlsx-b_ADADvssAD_geneOverlaps-Mic_OPC
Caption: patterns of shared dysregulated genes across cell types (Supplementary Fig. 5 and Supplementary Datasets **13**)  Supplementary Dataset 13
Genes (78): ABCA7 ABHD12 ABHD12B ADAP2 ADGRG1 ALG3 ANKH ARHGEF17 ARRDC2 CA2 CAMK1D CARMIL1 CSF2RA CSF3R DSC2 DUSP1 EBPL EFEMP1 ETV6 FAM107B FAM168A FBXL2 FCHSD1 FUS GAB3 GLI3 GOLGA6L9 GOT1 GRB2 GSTM4 H2BC18 HIF3A HSD17B1 ID3 IGSF21 ITPKC KCMF1 LYPLA1 NANP NANS NDUFB1 NEXMIF NOL9 OLFM2 OSBP PHACTR1 PITPNA PLA2G4A PLEKHA1 POLR1B POLR2D PPARGC1B PPIL1 PRAM1 PTRH1 RAMP1 RGS19 RUNX1 SERPINB9 SLC12A9 SLC43A2 SLC45A1 SPRED1 STIM1 STMN3 STOML1 STPG2 TBC1D14 TBC1D5 TLR2 TRIB1 UBE2D2 VPS50 VPS51 VRK2 YAP1 ZMAT3 ZNG1E

Column: 41467_2023_37437_MOESM16_ESM.xlsx-b_ADADvssAD_geneOverlaps-Mic_Oligo
Caption: patterns of shared dysregulated genes across cell types (Supplementary Fig. 5 and Supplementary Datasets **13**)  Supplementary Dataset 13
Genes (103): ACIN1 ANKAR ANKMY2 APLF ARHGAP30 ATP6V1C1 ATPSCKMT BACE2 CCDC30 CCDC62 CDH23 CLOCK CMYA5 CPNE1 CUEDC1 DCAF5 DEK DEXI DIO1 DYRK1A EFCAB7 EIF2B5 ETS2 EXOC5 FAM114A1 FLNA FTCDNL1 GABRA1 GPHRB GPR22 GRN HBP1 HDGF HIKESHI HSPE1 IL1RAP KLF15 LCP1 LEPR LRRN3 LSR MALRD1 MAN2B1 MAP4K3 MCU MITD1 MTSS1 NDUFAF6 NEFL NOCT NPLOC4 NR1D1 NR2C2AP NR3C1 OSBPL8 PARD3 PDE4DIP PIK3CA PKDCC PLCL2 PLEKHA6 PM20D2 PRIM2 PSTPIP2 PTPRJ RB1 RFTN1 RGS4 RNF175 SASH1 SAXO2 SCAND1 SCN1A SERF2 SLC25A39 SLC38A11 SLC7A7 SLFNL1 SMURF1 SNAP23 SPOPL SRSF6 STARD9 SUSD6 TBKBP1 TESPA1 TRAF6 TRAPPC10 TRIM28 TSC22D2 TSPAN15 TSPYL2 TUT7 UBASH3B UBE2D1 UBR2 USF3 USP21 VASN VOPP1 VPS41 ZNF185 ZNF800

Column: 41467_2023_37437_MOESM16_ESM.xlsx-b_ADADvssAD_geneOverlaps-Mic_IN
Caption: patterns of shared dysregulated genes across cell types (Supplementary Fig. 5 and Supplementary Datasets **13**)  Supplementary Dataset 13
Genes (39): ABLIM2 ANKRD27 AZIN1 BHLHE41 CEBPB DCLK1 EGR1 ELOVL5 ENGASE FKTN GPBP1 JUN KCNQ3 LATS1 LRIF1 MERTK MLXIP P4HA1 PAOX PGPEP1 PHC2 PXN RASSF2 REC114 ROMO1 RPS6KA2 SBDS SPTSSB TAF4B TECR TMEM39B TPM3 TRIO UBE2O UTP18 VPS16 WIPF3 ZNF112 ZNF449

Column: 41467_2023_37437_MOESM16_ESM.xlsx-b_ADADvssAD_geneOverlaps-Mic_EN
Caption: patterns of shared dysregulated genes across cell types (Supplementary Fig. 5 and Supplementary Datasets **13**)  Supplementary Dataset 13
Genes (9): B4GALT1 CNN3 GALNT2 LRRFIP2 MS4A14 NUP93 SH3PXD2B SRGAP2C TYW1B

Column: 41467_2023_37437_MOESM16_ESM.xlsx-b_ADADvssAD_geneOverlaps-Astro_OPC
Caption: patterns of shared dysregulated genes across cell types (Supplementary Fig. 5 and Supplementary Datasets **13**)  Supplementary Dataset 13
Genes (502): AASS ABHD14A-ACY1 ABHD8 ACAT1 ACBD5 ACOX1 ACSL6 ACSM6 ACVR2A ADCY1 AGMO AKAP8 ALDH5A1 ALG11 AMOTL2 ANK2 ANKDD1A ANKRD35 ANKRD54 APTX ARAF ARAP2 ARB2A ARF5 ARHGAP35 ARMC2 ARMC8 ARMCX3 ARVCF ASAH1 ATAD1 ATG2A ATP12A ATP13A3 ATP6V0E2 ATP6V1E2 ATP8B2 ATRAID AXDND1 B4GALT6 BBS7 BCAS1 BCO1 BEST3 BLNK BMERB1 BORA BRAP BRINP1 BTBD18 BUD13 C12orf42 C16orf86 C16orf95 C17orf75 C3orf18 C4orf51 CADM4 CAPN10 CAV3 CBR4 CCAR2 CCDC107 CCDC22 CCDC32 CCNC CCNE1 CCNP CD46 CDC37 CELSR3 CEP43 CEP78 CFAP119 CHP1 CHST14 CKMT2 CLDND1 CMTM5 CNBD2 CNGB3 CNST CNTNAP4 COL6A6 COPS3 COQ10B COX15 CPHXL CPLANE1 CPT1A CRACD CREBL2 CSGALNACT1 CSTF2 CTHRC1 CYBA DARS2 DCBLD1 DDAH2 DDX25 DENND10 DERA DLG1 DLST DNAAF10 DNAAF2 DNAJA3 DNAJC19 DNASE2 DND1 DNTTIP1 DOLK DPYSL5 DRC3 DTX1 DTX4 EDIL3 EEIG1 EHMT2 EID2B EIF2AK3 EIF2B2 EIF3L ELMO1 EMC3 ENPP2 EP300 EPB41L4A EPC1 ERMARD EXTL2 FADS3 FAM151A FAM162A FAM216A FAM229B FANCD2 FCHO1 FDXR FEZ2 FGD1 FGFBP3 FGFR3 FH FKBP10 FKBP9 FLI1 FLRT1 FMO2 FNDC5 FOLH1 FOXRED2 FPGS FSIP2 FUT8 FZD6 GAB1 GART GCA GCAT GK GLA GLMP GLT8D1 GNB5 GNRHR GORASP1 GPR107 GPR155 GPR157 GPRC5C GPSM2 GRAMD1C GREM1 GRIN1 GSS GSTM3 GSTT2B GTPBP3 GXYLT1 HAX1 HES1 HES6 HEXB HEXIM2 HEY1 HIF1A HIPK2 HMG20A HMGN1 HOOK2 HS2ST1 HSDL2 HSF2BP HTRA1 HYAL2 IFI27L1 IFT27 IGSF10 ILK IP6K2 IPMK IQCJ-SCHIP1 ITGA6 JAK1 JAM3 KBTBD4 KCNIP1 KCNJ2 KDELR1 KDM1A KIF3A KIF7 KIFBP LAPTM4A LDHAL6A LDHD LFNG LGR5 LHFPL2 LIMCH1 LIPH LMBRD1 LMTK2 LNX2 LOXL3 LRP2 LRRC8A LSM2 MAD2L1BP MAN1B1 MANSC1 MAOA MAPDA MAPK12 MAPK7 MAPK8 MCM3AP MCM9 MCUR1 MDH1 MECR MED9 MEGF9 METAP1D METTL15 MFN1 MIA2 MKS1 MLYCD MMD2 MOBP MOGAT1 MOSPD3 MPP1 MROH9 MRPL15 MRPL32 MRPS25 MTA1 MTM1 MTMR3 MTR MYT1 NAAA NCK1 NCOA1 NCOR1 NCR3LG1 NDP NDUFB5 NDUFS3 NECAP1 NFASC NFATC3 NIPSNAP3B NIT1 NKAIN4 NLRP7 NME3 NNT NRG2 NRSN2 NSUN7 NUBP1 NUDT19 NUDT22 NUDT5 NUP133 NUP58 NXPE1 ORAI3 OXSM PAMR1 PANX2 PAPPA2 PARP14 PDCD2 PDCD2L PDE6C PDE8B PDGFRB PDLIM3 PEBP4 PEX11A PGM1 PHKA1 PIAS3 PIEZO2 PIH1D1 PIK3R5 PJVK PLEKHG2 PLEKHG4B PLIN2 PLIN5 PNMA6A PPAT PPIE PPIH PPP1R13B PPP1R9A PPP4R4 PPT1 PRDX4 PRKAG2 PRXL2A PSMA5 PSMC2 PTDSS1 PTPRK QTRT2 RAB1A RAB26 RAB2B RAB34 RAB5A RARG RASD1 RASSF4 RBL2 RBM45 RBM4B RDH13 REX1BD REXO5 RGPD1 RGS22 RHOBTB2 RIGI RIMKLA RIMKLB RINT1 RITA1 RMDN3 RMI1 RNF112 RNF216 RTN4IP1 SAMD12 SCN11A SCRN2 SEC13 SEMA6D SENP2 SFXN1 SH3GL3 SH3PXD2A SHISA5 SHISA6 SHROOM3 SHTN1 SIGMAR1 SIRT3 SKIDA1 SLC13A4 SLC18B1 SLC19A3 SLC1A2 SLC22A4 SLC29A2 SLC35B2 SLC37A4 SLC38A4 SLC4A4 SLC60A2 SLC68A1 SLC6A11 SLC9A3 SLC9A7 SMAP1 SMARCC1 SMOX SOX13 SPACA9 SPAG7 SPATC1 SPICE1 SPINK8 SPOCK3 SPP1 SPSB3 SRPX2 SSR2 STARD13 STRN3 STT3A SUCO SWAP70 SYCE1L SYNPO2L TAF8 TAMM41 TDRP TEKT3 TENT2 TERF1 TERF2IP TFB2M TFRC THEM6 THRAP3 THSD8 TIAM2 TIMCC TIPRL TLCD1 TLCD5 TMED1 TMEFF2 TMEM138 TMEM139 TMEM151A TMEM160 TMEM164 TMEM175 TMEM208 TMEM41A TMEM43 TMEM9B TMPRSS11A TMPRSS11D TMUB2 TMX3 TNFRSF14 TP53I3 TPCN1 TRAF3IP2 TRAF4 TRIM33 TRIM37 TSEN15 TSEN54 TSPOAP1 UBE2Q2 UBXN11 UGT8 UNC13B UNG UROD USF1 USP18 USP28 USP3 VCF1 VEGFB VPS26A VTI1A WDR11 WDR93 WNK3 WRN ZBTB32 ZCCHC17 ZDHHC16 ZDHHC20 ZDHHC24 ZFP30 ZFP69 ZNF211 ZNF235 ZNF257 ZNF276 ZNF326 ZNF33B ZNF350 ZNF426 ZNF45 ZNF487 ZNF540 ZNF552 ZNF566 ZNF584 ZNF669 ZNF699 ZNF707 ZNF726 ZNF730 ZNF836 ZNF98 ZNRF3 ZSWIM5

Column: 41467_2023_37437_MOESM16_ESM.xlsx-b_ADADvssAD_geneOverlaps-Astro_Oligo
Caption: patterns of shared dysregulated genes across cell types (Supplementary Fig. 5 and Supplementary Datasets **13**)  Supplementary Dataset 13
Genes (248): ABCB9 ABCF3 ACACA ACAP1 ADGRE5 AGA AHCYL1 AIFM1 ANGPTL4 ANKDD1B ANKRD2 ANKRD28 AP3S2 ARG2 ASB3 ASB4 ASNS ASRGL1 ATAD2 ATG10 ATG13 ATP2A1 ATRIP AVEN BMAL2 BOP1 BTG1 BTG2 BTN3A3 C16orf89 C17orf67 C19orf18 C22orf23 C2orf72 CA1 CACNA1I CAMK2D CAPN9 CARF CCDC124 CCDC181 CCDC192 CCDC81 CCN5 CCNB3 CCNE2 CD2AP CD99L2 CDNF CENPI CENPO CGAS COBL COG1 COMMD6 COPS9 COQ6 CORO1C CPB2 CPNE4 CPS1 CREB5 CRK CRYBG1 CRYM CSDE1 CSNK1G1 CTDSP1 CTNNBIP1 CTNS CTTNBP2 CUL7 DDO DEPDC4 DFFA DIPK1C DNAH8 DNHD1 DOK1 DYNC2H1 ECT2L ELN ERCC6L EXOG EYA2 FADS1 FAM13C FAM186A FAM227B FBN1 FERMT3 FGGY FILIP1 GGA2 GLB1L GLCCI1 GLIS3 GNB1L GNB4 GOLGA1 GOLGA3 GPR135 GPR146 GSN HLA-DMA HMGCS1 IARS1 IFIT3 INSIG1 IQSEC1 ITGA10 IZUMO4 KBTBD12 KCNH8 KCNQ2 KDM8 KIF24 KIF5C L3MBTL2 LAPTM4B LENG8 LMX1B LXN MAEL MAFG MAP1S MCM6 MCRIP1 MED13L MGA MIEF2 MLLT10 MMACHC MOB1B MRPL28 MTA3 MYH7B MYL6B MYO15B NEFH NEK3 NEO1 NFE2L3 NLRC4 NMRAL1 NOS1 NPIPB12 NTHL1 NTNG2 OPA1 ORC2 ORC6 P3H2 P4HA3 PDCD1LG2 PDGFRL PEX1 PEX11B PEX11G PFKFB2 PFN4 PIGA PIK3C2A PLA2R1 PLEKHB1 PLET1 PLXNA1 PNKP PNN PPL PRKCQ PROX1 PRR14L PRR36 PRXL2C PTPDC1 PTPN7 R3HDM4 RASGRP1 RBP2 RERG RHBDD3 RICTOR RIDA RNF125 RNF13 RNF170 RPL38 RPUSD1 RWDD2B SAXO1 SBNO1 SCG3 SEC31B SEMA3B SENP8 SEPTIN1 SERPINF2 SESN2 SH3KBP1 SLC25A35 SLC2A9 SLC35D2 SLC7A1 SLCO1C1 SLF2 SMIM30 SNAI3 SNRPF SON SPATS2L SPIN4 SRCAP SREBF1 STAP2 STARD4 STX1A SWSAP1 TAB1 TAOK3 TBCD TCEAL6 TENT5A TET1 TMC4 TMEM41B TMEM87B TPM1 TRAPPC5 TSPAN17 TSPAN18 TTL TYMS UBE2G2 UCP3 VWC2 WASHC3 WDR88 XRCC3 YARS1 YBEY YES1 ZC3H6 ZIC4 ZMIZ2 ZNF106 ZNF280D ZNF516

Column: 41467_2023_37437_MOESM16_ESM.xlsx-b_ADADvssAD_geneOverlaps-Astro_IN
Caption: patterns of shared dysregulated genes across cell types (Supplementary Fig. 5 and Supplementary Datasets **13**)  Supplementary Dataset 13
Genes (172): ABCC10 ACAA1 ACADSB ACBD4 ACKR1 ACO1 ACOT6 ADGRL3 AGAP9 ALMS1 ANKZF1 ASPH ATG14 BAIAP2 BICRAL BRCC3 BTAF1 C21orf58 CAP2 CATSPERE CAVIN4 CCDC170 CDKN2D CEND1 CHAC1 CHL1 CNPY4 CNTN6 CORO6 CSDC2 CTBP1 CTXN1 CWF19L1 DCTPP1 DIPK1A DIS3L DLG5 DPH7 DPP8 DSEL DSN1 DUS2 DUSP7 EIF2AK1 ERCC3 ESYT1 ETFDH EXOSC2 FAM120AOS FAM89A FLRT2 FN3K FSIP1 GAPVD1 GINM1 GMPR GNB1 GON4L GOSR1 GPR137C GRIN2D GSTK1 GTF2IRD2B HABP4 HDAC9 HELQ HIBADH HMGN5 HPCAL1 HS3ST3A1 IDNK IFNLR1 IFRD1 IFT38 INTS14 ITGB8 ITM2B KCTD9 KIAA1549 KMT2B LDAH LDB1 LIN54 LPXN LRP11 MAPK3 MEIOC MICU2 MLH3 MMP16 MMP28 MRPL45 NAIF1 NDUFAF7 NEK9 NKTR NME4 NOMO3 NQO2 NRXN2 NUP54 NUP85 NYAP1 ODR4 OPN3 PHC1 PIK3CB PILRB PIP5K1C PLPPR5 PNPLA7 POC5 POM121C POMK PPP1R3E PRPS1 RAB3D RAB6B RACGAP1 RDX RHOB RLF RNMT RTF1 RUFY1 SCN3B SCP2 SCYL3 SEC63 SERPINE1 SGSM2 SH2B1 SH3BGR SHROOM4 SIX4 SLC27A3 SLC35H1 SNRNP35 SNRNP70 SNX24 SP140 SPG11 ST3GAL6 STAMBPL1 SYCP2L TCTN2 TMEM134 TMEM143 TMEM150C TRDN TSC1 TTC14 TTF1 TXNDC16 UBAP2 UNC45A UQCC4 USP44 USP49 USP53 VPS39 WASHC2C WDPCP WDR75 WDR90 XPC XRCC2 ZBTB24 ZDHHC1 ZFP14 ZGRF1 ZNF26

Column: 41467_2023_37437_MOESM16_ESM.xlsx-b_ADADvssAD_geneOverlaps-Astro_EN
Caption: patterns of shared dysregulated genes across cell types (Supplementary Fig. 5 and Supplementary Datasets **13**)  Supplementary Dataset 13
Genes (12): ABLIM1 CHRFAM7A DHX35 EMCN GUCY2C IL6R MICA MYH3 SNTG1 TIGD1 TRMU VWA3A

Column: 41467_2023_37437_MOESM16_ESM.xlsx-b_ADADvssAD_geneOverlaps-Astro_Mic
Caption: patterns of shared dysregulated genes across cell types (Supplementary Fig. 5 and Supplementary Datasets **13**)  Supplementary Dataset 13
Genes (119): ACOT9 AHNAK2 ALKBH4 ANAPC15 ANXA4 APPL1 ARHGAP12 ASTE1 ATL2 BAX BIRC6 BMP2K BTBD9 CC2D2A CCND2 CFAP70 CHCHD7 CHST15 COCH COQ2 CUL2 CYB5B CYB5R1 DCTN4 DDX50 DEUP1 DISC1 EDARADD EDEM2 EIF4B FAM13B FIRRM FN3KRP FUCA1 GGNBP2 GRAPL HDHD3 HIVEP3 IDH3A IER3 IREB2 ITGAM KHDRBS1 LIPE LRIG1 LRRC27 MACO1 MAGEF1 MAP10 MAP3K8 MAX MDM2 MT-CO3 MZF1 NSMCE1 NUDT2 PAPOLG PAQR3 PCGF3 PDIK1L PFDN1 PHTF1 PHTF2 PIAS2 PKD2L2 PLAA POLB POLR1G PPA1 PRKD3 PSMG1 R3HCC1L RRM1 SCARF1 SCRN3 SDHAF1 SEH1L SEMA4A SERPINB1 SF3B3 SMG7 SMIM35 SNRPD1 SPATA1 SPATA6 SPDYE2B SPTLC2 SRSF2 SRSF7 SSC4D SSR3 STK24 STN1 STOM STX12 SUCLA2 SUPT6H TAPBPL TBC1D10A TEFM THNSL1 TM9SF3 TMEM128 TNS2 TOP6BL TRAFD1 TRIP12 TSTD2 TTI2 TYMP UBTD2 UBXN8 UIMC1 URI1 USP14 ZNF142 ZNF2 ZNF302 ZNF335
